Source: Rummagene, which extracts columns of genes from supplementary tables. Genes are given as human symbols even where the study used another organism, and not in the table's order.

Genes (370): ADAD1, ADAP1, ADORA1, AFF4, AK3, ALDOA, ALG13, ANGPTL3, ANKRD24, ANKRD6, ARHGEF2, ARID1B, ARMC8, ASB6, ASH1L, ASXL2, ATAT1, ATF5, ATP11A, ATP2B4, ATP6V0A2, ATP6V1G3, ATRIP, BAZ2B, BCAS3, BCL2L2, BICRAL, BIVM, BMP6, BPTF, BTNL9, C18orf54, C19orf47, C1QTNF3, C8orf33, C9orf50, CACNG5, CAND2, CAPN13, CARNS1, CCDC102A, CCDC134, CCDC22, CD200, CD5, CD83, CD93, CDC7, CDH23, CDKN1C, CDYL, CELSR3, CEP131, CEP170, CEP170B, CEP83, CEP97, CERS4, CES4A, CETN1, CFAP91, CHD9, CHRNG, CHURC1-FNTB, CISD2, CLBA1, CLDN15, CLEC4F, CLN6, CMTM1, CNIH2, CNKSR2, CNTNAP3B, COL1A1, COL4A2, COL6A1, COL7A1, COQ9, CPM, CPNE7, CRACR2B, CRAT, CREBZF, CRH, CSMD1, CSPG5, CTU2, CUL4A, CUL4B, CUL7, CYB5D1, CYB5D2, DAB2IP, DCAKD, DDX20, DDX51, DNAJC12, DNAJC5, DPY19L1, DSN1, E2F7, EBAG9, EFCAB6, ENTPD4, ERI2, ESYT3, ETNK2, EXOC3L1, EYA3, FAM161A, FAM171B, FAM199X, FARP1, FASN, FBXO44, FCN1, FGR, FHL1, FMOD, FOXP2, FRMD4A, FRS2, FRZB, FZD3, GALNT13, GAPT, GAS2L1, GLMN, GMCL1, GPD2, GPR82, HACD1, HELLS, HERC1, HFE, HILPDA, HOXB9, HOXD1, HSD11B1, HTATIP2, HUS1, ICA1, ICA1L, IFNLR1, IGF2BP3, IKZF5, IL12B, IL17RC, IL1RAP, IL37, ING3, INO80C, INPP5F, INTS2, INTS6, INTS7, IRF5, ITFG2, ITGB1, JMJD6, KAT14, KAT6B, KAZN, KCNH5, KCNJ5, KCNK1, KCNRG, KDM4B, KIAA0408, KLHL10, KLHL42, KPNB1, KSR1, LAIR2, LAMB4, LARP4B, LEPR, LGALS4, LGALSL, LIMS2, LONRF3, LPAR5, LPIN2, LRFN3, LRRC45, LTN1, LUC7L, LUC7L2, LYSMD1, LYSMD3, LYZ, MAFF, MAGEA1, MAGEB4, MAX, MBD1, MCAM, ME1, MEX3C, MFN1, MFSD12, MINK1, MINPP1, MMP16, MNT, MOV10L1, MS4A1, MTERF2, MTRES1, MYH14, MYH15, MYLK3, NCAPH2, NDP, NDUFB8, NF1, NFAT5, NFATC1, NIP7, NPAS1, NPHS1, NUP58, ODAD2, OSGEPL1, OVOL2, PACS1, PAQR5, PCSK1N, PDLIM7, PELI2, PFN4, PHETA1, PIN4, PKNOX2, PLCXD1, POLR1G, POMGNT1, PON2, PPP2R5B, PRKAG2, PRKCZ, PRMT8, PRODH, PSEN2, PTGER3, PTGR3, R3HCC1L, RANBP3, RAPGEF5, RB1, RBBP5, RDX, REV3L, RFC3, RGS2, RHBDL2, RIC8B, RNASEL, RPRD2, RPS6KB1, RRAS2, RUFY1, RUFY3, SAFB2, SAMD10, SARM1, SCAI, SCAMP1, SCARA3, SCOC, SEC16B, SEMA4C, SEPTIN6, SERPINB13, SGSM1, SH2D4B, SH3TC1, SHQ1, SIGLEC7, SIRAL1, SLC17A7, SLC18A2, SLC2A9, SLC30A10, SLC35F3, SLC37A4, SLC39A6, SLC41A2, SLC44A5, SLC5A9, SLC6A4, SLC8A2, SMC2, SMPD1, SMYD5, SNAPC1, SNTB1, SOS2, SPAG8, SPATC1L, SPPL2B, SPRR4, SPTY2D1, SRCAP, SREBF2, SSH1, SSR1, ST7L, STS, STX16, STYX, SULF1, SURF2, SVIP, SYCE1, TAF8, TAL1, TAOK2, TBCCD1, TBX18, TEAD3, TEX2, THAP5, THRA, THUMPD3, TIPIN, TMEM163, TMEM170A, TMEM175, TMEM64, TMEM68, TMIGD3, TNFAIP6, TNFSF13, TPM1, TRAM2, TRIM56, TRIM65, TRIOBP, TRMT1L, TRPV4, TSLIG2, TSR3, TTC38, TTC7A, TUBB1, UAP1L1, UBE3B, UBOX5, UTP25, VHL, VPREB3, VPS13D, VPS33A, WDR48, WDR91, WRAP53, ZBTB14, ZBTB44, ZDHHC21, ZKSCAN5, ZNF184, ZNF189, ZNF268, ZNF333, ZNF554, ZNF574, ZNF607, ZNF668, ZNF789
Column: jcmm0013-3343-sd2.xls-cluster7-Ensembl

Genes (625): A1BG, ABCD4, ABCF2, ACER3, ACSL5, ACSM1, ACTL6B, ADAM12, ADAM18, ADAM30, ADGRF4, ADRA2C, AFF2, AGFG2, AGO1, AGO2, AGPAT3, AGTPBP1, AHCYL1, AIRE, AKAP1, AKAP11, AKR7A3, ALKBH7, ALMS1, ALX3, AMOTL1, ANGPTL2, AP3M1, APOD, APOM, ARAP1, ARHGAP20, ARHGEF12, ARHGEF15, ARID1B, ARID2, ARMC10, ARSD, ART1, ARV1, ASB2, ATG3, ATL2, ATM, ATN1, ATOH8, ATP11C, ATP1B1, ATP2A1, ATP2C1, ATP5MJ, ATP9B, AUTS2, BAZ2A, BCL2L11, BCL6, BDNF, BEX2, BMP15, BMPR1A, BMPR1B, BOD1, BPIFA2, BRWD1, BTG3, C17orf75, C1QTNF3, C5orf15, C6orf89, CA1, CA12, CACNA1G, CACNB1, CACNG6, CADM1, CAPN3, CAPN7, CBFA2T2, CBS, CCDC14, CCL18, CCNL1, CCZ1B, CDC14A, CDK17, CDKN2B, CEBPD, CERS6, CFAP100, CFAP126, CFAP418, CFAP52, CFAP91, CHRNE, CHST11, CHST3, CLIC5, CLIP1, CLIP4, CLN8, CMIP, CNOT4, COCH, COL20A1, COL26A1, COL27A1, COL3A1, COL5A2, COL7A1, COL9A2, COMMD1, COPA, COQ7, COX5B, CPD, CPSF6, CRMP1, CSAD, CYB561, CYB5R2, CYP27B1, CYP2B6, CYP3A5, CYS1, CYTH2, DBT, DCAF6, DCHS2, DDI2, DDR1, DDR2, DDX17, DDX31, DENND2D, DENND3, DHRS4, DHX9, DISP3, DMAC1, DNAJB8, DNAJC12, DNAJC5, DNAL1, DND1, DNPEP, DOCK1, DOCK6, DPF3, DPP4, DSEL, DSP, DSTYK, DUSP4, DUSP9, E2F5, EGR2, EHD4, EIF1, EIF3B, EIF4E2, EIF5, ELAPOR2, ELOVL2, EMX1, ENAH, EPB41L5, EPG5, EPHA4, EPO, ERC1, EVI5L, EXD2, EXOC5, EXOC6B, EXOC7, EXOSC3, EXPH5, F8, FADS1, FAM135A, FAM222B, FAM241B, FANK1, FBP1, FBXO2, FBXO39, FBXO4, FBXW8, FCRL3, FGF14, FGF18, FGFR1, FGFR4, FLOT1, FLT3LG, FLT4, FN1, FNBP4, FNDC3A, FOXD2, FOXO3, FOXP1, FRS2, FRS3, FUT6, FXR2, FZD1, GAB1, GAB2, GABARAP, GABARAPL1, GABPA, GABRA5, GALNT15, GAREM1, GATA6, GEMIN5, GHITM, GLRA3, GNAO1, GNAS, GNB1, GNPTAB, GOLGA8A, GPC5, GPM6B, GPR137B, GPR150, GPR161, GPR27, GPRC5B, GSG1, GSN, H2AC25, H4C13, H4C4, HARS2, HAS1, HCN2, HDLBP, HECW1, HEG1, HEPH, HIVEP2, HLF, HNRNPU, HOXC6, HRH3, HSD17B1, HSF2BP, HTATIP2, IARS2, ICE1, IFIH1, IFIT2, IFIT3, IFNL1, IGSF22, IKZF2, IL19, IL20RA, INPP5B, IQGAP3, IQSEC2, IRAK3, ISOC1, ITPR2, JADE2, KAT2A, KAT6B, KCNA5, KCNH2, KCTD7, KDM4B, KDM6B, KIAA0232, KIR2DS1, KIR3DL1, KIR3DL2, KIZ, KLF17, KLF5, KLHDC4, KLHL42, KMT2C, KMT2E, KRT83, KTN1, L3HYPDH, L3MBTL4, LAMA2, LAMA4, LAMC3, LAS1L, LCAT, LCN15, LDLRAD4, LEF1, LENG1, LIMD2, LIN52, LONP2, LPP, LRRC1, LRRC20, LRRC27, LRSAM1, LSS, LTK, LYN, LYST, MAFF, MAGEC2, MAML2, MAN2C1, MANSC1, MAOA, MAP2K5, MAP4K4, MAPK1IP1L, MAPT, MCTP1, MDM2, MDM4, MED28, METTL6, METTL9, MICALL1, MLH3, MLPH, MLX, MMP11, MMP9, MOXD1, MPHOSPH8, MPP4, MTG2, MTURN, MUC20, MYCBPAP, MYT1, NAB2, NAIP, NCOR1, NDUFS7, NDUFV3, NEBL, NECTIN2, NEK1, NFATC2, NFKBID, NFYA, NHLH2, NIBAN2, NKIRAS1, NKTR, NMNAT3, NMUR2, NRG2, NRN1, NRXN3, NSMF, NTRK2, NTRK3, NUDCD3, NUDT14, NUDT9, NUP160, NUP43, NXPH3, OR2H2, ORAI2, OSBPL6, OSTM1, OVGP1, P2RX2, PANX2, PCBD2, PCDH10, PCDH11X, PCGF2, PDCD6, PDCL, PDE4D, PDE4DIP, PDE8A, PELI3, PER3, PEX7, PGC, PGPEP1, PHF1, PHLDA1, PHLDA3, PI3, PI4K2A, PIAS3, PIK3R2, PIK3R3, PIP4K2B, PITPNM2, PKM, PLA2G4B, PLAAT5, PLEKHA1, PLEKHA8, PLPP3, PLVAP, PMAIP1, PNISR, POLR3E, POMT2, PPARA, PPP1R12B, PPP1R16B, PPP1R2, PPP2CA, PPP2R1B, PPP3R2, PRDM12, PRMT2, PROSER2, PRPS2, PRSS21, PTEN, PTGER1, PTGER3, PTPRB, PXYLP1, PZP, RAB34, RAB40C, RABGAP1L, RAP2A, RAP2C, RAPH1, RASL10B, RBM19, RBMX, RBPMS, RD3, RECQL5, REL, RETNLB, RGS1, RGS14, RHAG, RHOB, RHOBTB3, RHOH, RIN2, RIN3, RNASE1, RNASE3, RNF111, RNF144A, RNF17, RNF175, RNF207, RO60, ROCK1, RORA, RP9, RRP12, RRP1B, RSRP1, RUNDC3A, RUNX1T1, RUNX2, RXFP1, RYBP, S100A6, SACS, SALL3, SAMD11, SCAND1, SCIMP, SCUBE3, SDC4, SEMA6D, SERBP1, SERPINE2, SETBP1, SETD2, SEZ6L, SFPQ, SFRP1, SFXN4, SHPK, SHROOM3, SLC12A4, SLC13A3, SLC13A4, SLC16A4, SLC17A3, SLC17A4, SLC22A17, SLC24A3, SLC25A35, SLC34A2, SLC39A10, SLC43A2, SLC5A11, SLC6A11, SLC71A1, SLF2, SLIT1, SMARCA4, SMCHD1, SMIM8, SNU13, SORT1, SOS1, SP3, SPAG11B, SPANXC, SPIB, SPTBN4, SQSTM1, SRP72, ST6GALNAC5, ST7, STAMBP, STATH, STIM1, STK17A, STK38, STK4, STT3B, STX4, STYX, SULT1A3, SUN5, SYNJ2BP, SYT8, SYT9, TAB3, TAF1, TAF1A, TAS2R4, TBC1D22A, TBC1D4, TBL1X, TBX10, TBX3, TDP1, TDRD10, TET2, TEX14, TFG, THAP6, THRA, TIMM8B, TJP1, TLE4, TMED9, TMEM39A, TMEM80, TMEM94, TNFRSF10B, TNFRSF25, TNK2, TNR, TOX, TRIO, TRMT10B, TRO, TRPM2, TRPM7, TSPAN5, TTBK2, TXNDC16, TYROBP, UBE2I, UBE3C, UBR4, UGT2B7, UGT3A1, UIMC1, ULK1, UNC5C, USP15, USP2, USP40, USP51, UTP23, VEZT, VGLL1, VILL, VPS52, WASL, WDFY1, WDR4, WDR5B, WSB1, WWC1, WWC2, XAGE2, YPEL2, ZAR1, ZBED4, ZBP1, ZBTB20, ZBTB3, ZBTB38, ZBTB8A, ZC2HC1A, ZDHHC15, ZFAND1, ZMYM4, ZMYM6, ZMYND11, ZNF224, ZNF226, ZNF286A, ZNF341, ZNF383, ZNF529, ZNF576, ZNF683, ZNF75D, ZNF92, ZNHIT6, ZRANB3
Column: jcmm0013-3343-sd2.xls-cluster8-Gene_Symbol

Genes (341): A1BG, ABCD4, ABCF2, ADAM18, ADAM30, AFF2, AGFG2, AGO1, AIRE, AKAP1, AKAP11, AKR7A3, ALMS1, ANGPTL2, ANKDD1A, APCDD1L, APOD, ARAP1, ARB2A, ARHGAP20, ARHGEF12, ARHGEF37, ARMC10, ASB2, ATM, ATP11C, ATP1B1, BATF2, BCL2L11, BCL6, BEX2, BICDL2, BMP15, BOD1, BPIFA2, BRWD1, C17orf75, CA1, CA12, CACNB1, CACNG6, CADM1, CAPN3, CBFA2T2, CBS, CDC14A, CDKN2B, CES3, CFAP418, CFAP52, CFAP91, CHRNE, CHST3, CLIP4, CLN8, COL3A1, COL7A1, COL9A2, COQ7, CPD, CPPED1, CRMP1, CSNK1A1, CYB561, CYP27B1, CYP2B6, DCAF16, DCHS2, DENND3, DMAC1, DNAJB8, DNAJC12, DNAL1, DOCK1, DSP, DUSP4, DUSP9, EHD4, EIF4E2, ELOVL2, EPB41L5, EPG5, EPHA4, EPO, ERC1, EXD2, EXOC5, EXPH5, F8, FADS1, FAM135A, FAM241B, FANCD2OS, FBP1, FBXO2, FBXO39, FBXO4, FGF14, FGFR4, FLT4, FOXD2, FRS3, FZD1, GABARAPL1, GABRA5, GALNT15, GK5, GLRA3, GNAO1, GNAS, GPM6B, GPR161, GPS2, GSG1, GSN, HAS1, HCN2, HEG1, HEPH, HIVEP2, HLF, HMGXB3, HOXC6, HRH3, HSD17B1, HSF2BP, IFIH1, IFIT3, IFNL1, IKZF2, IQCK, IQGAP3, ISOC1, JADE2, JMJD7-PLA2G4B, KANSL1, KAT2A, KCNA5, KCNH2, KDM6B, KIR3DL1, KIZ, KLF17, KLF5, KRABD2, L3HYPDH, LAMA2, LAMA4, LAMC3, LCN15, LDLRAD4, LEF1, LENG1, LONP2, LRRC1, LRRC20, LRRC27, LRSAM1, LSS, LTK, LYST, MAFF, MAGEC2, MANSC1, MAOA, MCTP1, METTL8, MICALL1, MLH3, MLPH, MMP11, MMP9, MOXD1, MPHOSPH8, MPP4, MTURN, MUC20, MYCBPAP, MYT1, NAB2, NDUFV3, NEBL, NFATC2, NFKBID, NHLH2, NIBAN2, NKAPD1, NMUR2, NOBOX, NRG2, NRN1, NRXN3, NSMF, NTRK2, NTRK3, NUDCD3, NUDT14, NUP43, NXPH3, OSBPL6, OVGP1, P2RX2, PCDH11X, PDE4D, PELI3, PER3, PEX7, PGC, PHF1, PHLDA1, PHLDA3, PI3, PIAS3, PIK3R2, PIK3R3, PITPNM2, PLEKHA1, PLEKHA8, PLPP3, PMAIP1, POLR3E, POMT2, PPARA, PPP1R12B, PPP2R1B, PRDM12, PROSER2, PRR15, PRR5, PRSS21, PTGER1, PTGER3, PZP, RAB34, RBM19, RBM43, RBPMS, RD3, RECQL5, REL, RETNLB, RGS14, RHOB, RIN2, RIN3, RIPPLY1, RLIG1, RNASE1, RNASE3, RNF144A, RNF17, RNF175, RNF207, RP9, RRP12, RRP1B, RUNDC3A, RUNX1T1, RUNX2, RXFP1, S100A6, SACS, SAMD11, SERPINE2, SETD2, SFRP1, SHPK, SHROOM3, SLC12A4, SLC13A3, SLC17A3, SLC17A4, SLC22A17, SLC24A3, SLC25A35, SLC34A2, SLC38A11, SLC38A7, SMG9, SNX13, SOS1, SPAG11A, SPANXC, ST7, STATH, STEEP1, STYX, SUN5, SYT8, SYT9, TAF1, TAMM41, TAS2R4, TBC1D22A, TBX10, TBX3, TEX14, TIMM8B, TLE4, TMEM125, TMEM139, TMEM169, TMEM178A, TMEM80, TMEM94, TMIGD2, TNFRSF10B, TNK2, TNR, TOX, TRIO, TRMT10B, TRO, TRPM2, TXNDC16, TYROBP, UBE3C, UGT3A1, USP15, USP40, VGLL1, VILL, VSIG10, WDR4, WWC1, WWC2, ZAR1, ZBED4, ZBP1, ZDHHC15, ZFAND1, ZMYM4, ZMYM6, ZNF341, ZNF576, ZNF683, ZNF75D, ZNF821, ZNF92, ZNHIT6, ZRANB3
Column: jcmm0013-3343-sd2.xls-cluster8-Ensembl

Genes (581): AAR2, ABHD13, ABLIM2, ABO, ACP3, ACRBP, ACVR1B, ADAMDEC1, ADAMTS15, ADGB, ADGRA2, AFF3, AGER, AGR2, AHI1, AIFM3, AIG1, AKR1C2, ALDH3B1, ALS2, ANGPT2, ANK1, ANKRD11, AOC2, APPL2, ARF1, ARHGEF12, ARHGEF16, ARHGEF5, ARHGEF7, ARTN, ASB10, ASIC2, ASXL2, ATF5, ATF7, ATG16L2, ATP10B, ATP11A, ATP5PF, ATP6V1G2, AUH, B3GALNT1, BAG4, BASP1, BBX, BCAT1, BCL11A, BDNF, BEST1, BEX5, BIK, BLK, BMP2K, BPIFB6, BTRC, C11orf21, C16orf46, C19orf12, CA4, CACNA1I, CACUL1, CADM3, CADPS2, CALML5, CAMK2B, CAMTA1, CAPN9, CARD9, CCDC198, CCDC85B, CCL22, CCL27, CCND2, CCNG2, CD300A, CD44, CDC73, CDH13, CDH24, CDK19, CDKN2A, CDR2, CELA3B, CEP126, CFLAR, CH25H, CHAT, CHD2, CHFR, CHRD, CHRNA6, CHST13, CIITA, CLCN3, CLEC10A, CLEC16A, CLEC2D, CLIC4, CLK3, CLN8, CMTM2, CMTM4, CNBD2, CNGB1, CNOT2, COL14A1, CPZ, CRHR1, CRTAP, CRYGC, CTIF, CTSD, CTTNBP2NL, CXCR6, CYLD, CYP2W1, CYP4F11, DCAF13, DCLK1, DCUN1D4, DDX42, DIXDC1, DLK1, DNAH1, DNAI2, DNAJB13, DNAJC4, DNAL1, DOCK9, DOK4, DPEP1, DSCAM, DST, EBF1, EBI3, EGLN1, EHD4, EIF5A2, ENOX2, EPAS1, EPB41L5, ERGIC3, ERICH1, ESS2, EYA3, FAM20C, FATE1, FBXO16, FCAR, FCRLA, FEZF2, FGF4, FGF7, FHIT, FLI1, FLVCR2, FNBP1, FNDC3A, FNDC3B, FOSB, FRMD6, FXYD7, FYRD1, G2E3, GABBR1, GALK1, GALNT10, GAREM1, GDF9, GDPD1, GH1, GIGYF1, GIPR, GLCCI1, GNG12, GOLM2, GPA33, GPD1, GPM6A, GPR137B, GPR157, GPRASP3, GREB1L, GRM3, GSE1, GSTA1, H2BC5, HAO2, HELZ2, HES5, HEYL, HGD, HHLA2, HIC2, HIGD2A, HKDC1, HMG20B, HMGCLL1, HNRNPD, HNRNPH2, HORMAD1, HOXA1, HOXD11, HRH4, HSD17B14, HSDL2, HSPB6, HTR2C, IDUA, IFIT1, IFIT5, IFNA21, IKZF3, IL17F, IL17RD, IL5RA, IL7, ING4, INPP5B, INTS9, IPCEF1, IREB2, IRS1, ITCH, ITGA9, ITSN2, JCHAIN, JRK, JUND, KAT6A, KCNAB1, KCNE4, KCNH7, KCNJ3, KCNMB3, KCTD1, KCTD15, KDM4D, KIAA1328, KIF26A, KIF27, KLF12, KLF3, KLHDC4, KPNA5, KPNB1, KRT3, KRT34, KRT6B, KRTAP19-3, KYNU, LAMB4, LARP4B, LDB2, LDLRAD4, LHFPL2, LIM2, LPP, LRP11, LRP4, LRRC39, LRRC40, LRRTM4, LUZP2, LZTFL1, LZTS2, MAB21L1, MAN2C1, MAPK10, MAPK8IP3, MAZ, MCC, MDM2, MECP2, MED13, MED28, MEGF6, MESP2, MET, METAP2, MGA, MGAT3, MGST3, MINDY2, MINK1, MIOX, MIS18BP1, MLLT3, MOV10L1, MREG, MS4A6A, MS4A6E, MTHFR, MYH6, MYL6, MYO1E, MYO3A, MYO5A, MYOF, MZF1, N4BP1, NAB2, NAV1, NCALD, NCLN, NCOA5, NDUFAF7, NECTIN2, NEK11, NELFB, NF1, NFIA, NFIB, NHS, NLGN4Y, NME7, NOP14, NOS3, NR6A1, NRP2, NUDT10, NUP58, NXF3, ODF2L, OPRPN, OR1J2, OTUB2, P3H4, PACS2, PAGE1, PAK6, PALM, PAM, PAPOLG, PAPPA, PATJ, PCDH12, PCGF3, PCGF5, PCMTD2, PDCD1LG2, PDE3A, PDE4D, PDK2, PEX11G, PEX26, PHTF2, PIK3AP1, PIK3C2A, PITHD1, PKD1, PKD1L2, PKHD1, PKIB, PLAT, PLCB4, PLEKHG3, POGZ, PON1, PPIL4, PPP1R2, PPP1R9A, PPP2R2C, PRKCE, PRUNE2, PSG6, PSMB2, PSME4, PTDSS2, PTK2, PTP4A1, PTPN4, PTPRD, QKI, RAB11A, RAB3GAP1, RAB9B, RABGAP1L, RAD51B, RAG2, RALBP1, RARB, RASGRP2, RBBP6, RBM17, RCAN1, RDH11, RELN, RET, RGL2, RGN, RGS11, RGS8, RHOH, RHOJ, RHOV, RHPN1, RIDA, RIGI, RIN3, RIPOR1, RMP64, RNASET2, RNF185, RNF216, RNF32, RNMT, RPGRIP1, RPL37A, RPS20, RRBP1, RUNX1T1, RUVBL2, S100A1, SALL2, SAMD12, SBF1, SBNO1, SCARB1, SCD5, SENP8, SERGEF, SERINC5, SERPINA12, SERPINE1, SFN, SFTPC, SGCD, SH3PXD2A, SHROOM2, SIDT2, SIM1, SIN3B, SLC12A4, SLC13A5, SLC16A1, SLC17A5, SLC1A7, SLC22A11, SLC22A23, SLC23A2, SLC25A24, SLC25A31, SLC25A37, SLC26A8, SLC28A1, SLC29A2, SLC2A4, SLC35E2B, SLC45A4, SLC5A10, SLC6A13, SLC6A2, SLC8A1, SMC1A, SMOX, SMURF1, SNED1, SNORC, SNX12, SORBS1, SORL1, SOX4, SOX6, SPAAR, SPAG9, SPATA19, SPIN3, SPMIP6, SPSB1, SPTBN1, SREK1IP1, SRPK2, SSH2, SSH3, ST3GAL1, ST6GAL1, ST7L, STK32C, STRN3, SUGP2, SULT4A1, SUPT3H, SYNE2, SYT12, TAB1, TAF6L, TAFA1, TAGAP, TBC1D1, TBCD, TBX4, TBXAS1, TCF21, TECTB, TENM4, TEP1, TERF2, TFCP2, TFR2, TGFBI, TGFBR1, TGM4, THBS3, TLE1, TLL1, TLN1, TM4SF18, TMEM18, TMOD1, TMPRSS6, TNIP3, TNK1, TNRC6B, TOMM22, TPM2, TPP1, TRA, TRAK2, TRIM14, TRIM2, TRMT10B, TRPV1, TSC22D1, TSGA10, TSHZ3, TTC33, TTC39A, TTN, TUBAL3, TULP3, TXNRD2, UBASH3B, UBE2H, UBE2I, UGDH, UGT1A6, UNC5B, UPB1, USP44, UTP23, VAC14, VAT1, VCL, VPS37D, VRK3, WAC, WDR33, WDR35, WDR59, WHRN, WNT2B, WWC1, WWP2, XKR6, YPEL2, YTHDC1, YTHDC2, ZC3H11A, ZDHHC23, ZFAND4, ZMAT3, ZNF107, ZNF133, ZNF160, ZNF24, ZNF284, ZNF30, ZNF302, ZNF304, ZNF33A, ZNF415, ZNF425, ZNF451, ZNF497, ZNF510, ZNF548, ZNF567, ZNF688, ZNF710
Column: jcmm0013-3343-sd2.xls-cluster9-Gene_Symbol

Genes (333): ABHD13, ABLIM2, ACP3, ADAMDEC1, ADAMTS15, ADGB, ADGRA2, AFF3, AGR2, AIFM3, AIG1, AKR1C2, AMN1, ANK1, AOC2, APPL2, ARF1, ARHGEF12, ARHGEF16, ARHGEF7, ARTN, ASB10, ASIC2, ATF5, ATP10B, B3GALNT1, B4GALNT4, BAG4, BCAT1, BDNF, BEX5, BPIFB6, BRINP1, BTRC, C2orf80, CA4, CACNA1I, CADM3, CADPS2, CAPN9, CARD9, CATSPERD, CCDC85B, CCL22, CCN3, CDC73, CDH24, CDK19, CELA3A, CFLAR, CHAT, CHRD, CHRNA6, CHST13, CLEC10A, CLEC2D, CLIC4, CMTM2, CMTM4, CNBD2, CNOT2, CPZ, CRYGC, CSNK1A1, CTIF, CXCR6, CYLD, CYP2W1, DCUN1D4, DDX39B, DIPK2A, DLK1, DNAH1, DNAI2, DNAJB13, DNAJC4, DNAL1, DOK4, DPEP1, DSCAM, DST, EBF1, EBI3, EIF5A2, ENOX2, EPB41L5, EYA3, FAAH2, FAM241A, FATE1, FCAR, FCRLA, FEZF2, FGF4, FLVCR2, FNDC3B, FOSB, FRMD6, FYRD1, G2E3, GDF9, GGT6, GIPR, GNG12, GPA33, GPD1, GPM6A, GPR137B, GREB1L, HAO2, HEYL, HIGD2A, HKDC1, HMGCLL1, HORMAD1, HOXA1, HOXD11, HRH4, HSD17B14, HSPB6, IDUA, IFIT5, IFNA21, IKZF3, IL17F, IL5RA, IL7, ING4, IRS1, ITCH, KCNAB1, KCNE4, KCNH7, KCNJ3, KDM4D, KDM8, KIAA1328, KIF26A, KLF12, KLF3, KLHDC7B, KRT34, KRT6B, KYNU, LDB2, LHFPL2, LIM2, LRRC40, LRRC61, LRRC74A, LUZP2, LYSMD4, LZTFL1, LZTS2, MAN2C1, MAPK8IP3, MARCHF3, MDM2, MECP2, MET, MINK1, MIOX, MIS18BP1, MLLT3, MOV10L1, MREG, MS4A6A, MS4A6E, MTHFR, MYH6, MYO3A, MYOF, MYT1, MZF1, N4BP1, NAA40, NAB2, NAV1, NDUFAF7, NEK11, NLGN4Y, NME7, NOS3, NR1D1, NR6A1, NRP2, ODF2L, OPRPN, OR1J2, OTUB2, P3H4, PAGE1, PALM, PAM, PATJ, PCDH12, PCDHGA2, PDCD1LG2, PDE3A, PDK2, PEX11G, PIK3AP1, PITHD1, PKD1L2, PKHD1, PLAT, PLPPR5, PM20D1, PON1, PPIL4, PPP1R2, PPP1R9A, PTDSS2, PTPRD, QKI, RAB9B, RABGAP1L, RAG2, RBM17, RCAN1, RET, RGN, RGS11, RHOV, RHPN1, RIGI, RIN3, RIPOR1, RNASET2, RNF32, RNMT, RPGRIP1, RUNX1T1, RUVBL2, S100A1, SALL2, SAMD12, SAXO4, SENP8, SERPINA12, SERPINE1, SFN, SFTPC, SGCD, SH2B1, SHROOM2, SIM1, SIN3B, SLC13A5, SLC16A1, SLC17A5, SLC1A7, SLC22A11, SLC25A31, SLC26A8, SLC28A1, SLC2A4, SMC1A, SMOX, SNED1, SNX12, SORBS1, SORL1, SOX4, SPATA19, SPG11, SPMIP6, SPMIP9, SRPK2, SSH3, ST7L, STRN3, SULT4A1, TAB1, TAF6L, TAGAP, TBX4, TCF21, TECTB, TENM4, TEP1, TERF2, TFR2, TGFBI, TGM4, THBS3, TLE1, TLL1, TM4SF18, TMEM102, TMEM132D, TMEM150A, TMEM18, TMEM86A, TMOD1, TMPRSS6, TNIP3, TPP1, TRIM2, TRPV1, TSC22D1, TSGA10, TSHZ3, TTC33, TTC39A, TTN, TULP3, UBASH3B, UGT1A6, UPB1, USP44, VAC14, VAT1, VCL, VPS37D, WDR33, WDR35, WDR59, WHRN, WNT2B, WWC1, XKR6, YTHDC2, ZDHHC23, ZMAT3, ZNF133, ZNF302, ZNF304, ZNF395, ZNF415, ZNF567, ZNF771, ZNF785
Column: jcmm0013-3343-sd2.xls-cluster9-Ensembl

Paper: PMC4516490 (part 3 of 3)
